Paper: PMC9076650
Source: Rummagene, which extracts columns of genes from supplementary tables. Genes are given as human symbols even where the study used another organism, and not in the table's order.

Column: 41467_2022_30247_MOESM3_ESM.xlsx-Figure_8B-Slide
Genes (11): FAU, PSMD1, RPS13, RPS15, RPS16, RPS17, RPS19, RPS20, RPS23, RPS25, RPS5
